Paper: PMC8688562
Gene lists read by software from the paper's tables and supplementary files (Rummagene). Names were converted to human gene symbols, whatever the organism studied; row order is not kept.

Column: mmc1.docx-1-Gene_symbol_2
Genes (14): CCL2, CCR1, CSF3R, CXCL1, CXCL8, CXCR2, ICAM1, ITGA5, KDR, LGALS1, OSM, PLAU, TEK, TGFB1
